Paper: PMC11593636
Gene lists read by software from the paper's tables and supplementary files (Rummagene). Names were converted to human gene symbols, whatever the organism studied; row order is not kept.

Column: genes-15-01434.nxml-Table_1-Gene
Genes (9): RELA, RELB, NFKB1, CHUK, REL, MAP3K14, NFKB2, IKBKG, IKBKB
